Paper: PMC7511505
Gene lists read by software from the paper's tables and supplementary files (Rummagene). Names were converted to human gene symbols, whatever the organism studied; row order is not kept.

Column: 11671_2020_Article_3415.nxml--Gene
Caption: osteocalcin (OCN), RhoA, YAP, TAZ, vinculin (VCL), focal adhesion kinase (FAK), and megakaryoblastic leukemia **1**  Primers used in the qRT-PCR assayGAPDHRunx2OsxAlpOCNRhoAYAPTAZVCLFAKMKL1
Genes (6): BGLAP, GAPDH, MRTFA, PTK2, VCL, YAP1
